Gene lists read by software from the paper's tables and supplementary files (Rummagene). Names were converted to human gene symbols, whatever the organism studied; row order is not kept.

Genes (5): RPS27 RPS29 RPS25 RPS28 RPS26
Column: JPPP_A_2323099_SM6215.pdf-33-Unnamed_0

Genes (5): RPS23 RPS20 RPS21 RPS24 RPS19
Column: JPPP_A_2323099_SM6215.pdf-34-Unnamed_0

Paper: PMC10930094
